Source: Rummagene, which extracts columns of genes from supplementary tables. Genes are given as human symbols even where the study used another organism, and not in the table's order.

Genes (159): CTNNA1 NCALD DPP6 CDC25A TMEM63C TKT DIAPH2 CADM1 PAPPA ELMO1 SOX6 NOP58 TRPS1 CSMD3 TTLL11 DLG2 CADM2 TMEM164 TRIM66 DNAH14 AARD EMILIN1 CLCN4 OXR1 HDAC7 CACNA1C ABCC9 DNHD1 CNKSR2 HESX1 CCND3 CLNK BMPR2 RASAL2 COLQ RABGAP1L UTP25 CLPB FGF18 LRMDA OTUB1 FRMD8 EYS RRM2B CD80 RABL6 SNUPN UIMC1 FHIT ERBB4 FRS2 BBS9 MYO1H CWC27 MAGI2 ANKRD11 RIMS2 COL8A1 HGS AIDA SLC30A8 RSPO2 TNKS GPC6 CCNJL ZFPM2 GABPB2 BAZ1B JUNB RAD52 SBF2 IL1RAPL1 NAALADL2 GCC2 CARD9 ACAT1 EIF3H MAN1C1 KIF26B NUDT3 CACNA1D USH2A PBX1 DOP1A ESRRG ZC3HAV1 ZNF850 PYY LRP1B CEP72 GLIS2 TOM1L2 INSC CD96 ZPBP2 CMBL RAB28 DAPK1 IRX3 CEP128 PRKG1 ZFHX3 DYNC2H1 ROBO2 PRXL2A HPRT1 EPHA6 PDE4D CEP83 IRAG2 ERCC6L2 GPSM1 MBD5 LSAMP PRKN COL23A1 NUP210L CACNA1H CPN1 SYBU INVS TUBA4A PCSK1 TLCD4-RWDD3 CRB1 ZBTB20 SPATA17 MIDEAS VPS53 DAPK2 FRMD3 RUNX2 VTI1B SH3PXD2B ITPR1 UQCC1 ARHGEF9 CRYBG2 POLR2K ADAMTS2 SEMA3F CENPP CACNA2D4 SPEN PTPN13 EFNB2 BPNT1 RAB3GAP1 NIBAN1 NUDCD1 FKBP9 SLC25A40 MACROD2 LHX9 RPRD2 AUTS2 LRRC52 INPP4B DCSTAMP
Column: CJP2-7-425-s001.xlsx-Table_S2-Unnamed_28; CJP2-7-425-s001.xlsx-Table_S2-Unnamed_29
Caption: composition of tissues was determined using the Canopy algorithm [15] (see supplementary material, Table **S1**)  Table S1. Somatic alterations for phylogenetic analysis (Canopy)Table S2. Index case BRASS detected structural rearrangementsTable S3.MYC and CCNE1 FISH results (RNOH cohort)Table S4.MYC and CCNE1 copy number profiles for published data setsTable S5. Survival data, ICGC cohort  Click here for additional data file

Genes (152): DICER1 SLC35D2 ABRA MAGI2 POP4 MEIS2 UTP23 ESRRG SBF2 CACNA1B SNUPN AZIN1 NAALADL2 LINGO1 NUP210L CACNA1A CLDN11 INPP4B OXR1 ZNF536 KIF27 DIAPH2 TRERF1 COL23A1 SHOX ZMIZ1 TMEM164 NIBAN1 ADCK1 TMEM232 SND1 CARD9 NCALD ALG8 ENTPD2 ANGPT1 CSMD3 PABIR3 HGS SOX6 ZDHHC11 PACSIN1 STON1-GTF2A1L RIMS2 LSAMP CACNA1C BBS9 ANO5 EYS GSDMB HPRT1 NR6A1 ARHGEF9 TRPS1 ZNF410 VSTM2B TTC28 MYLK2 RAB28 TRPM3 IRAG2 ELMO1 NPAT ANP32A EIF3H DNMT3A CADM2 ZRANB3 HNRNPUL1 ZFPM2 F8 SYBU BAZ1B INVS IKZF3 LRP1B RAP1GDS1 FRMD8 TSPAN14 SLC25A40 COL15A1 CWC27 DDX46 CAB39L NSMCE2 CMIP PRKG1 RABL6 BPNT1 C20orf173 CLNK CA10 UTP25 GSK3B EPHA6 RUNX2 RASAL2 ANKS1B RGL1 RPRD2 MBD5 AIDA FHIT PLD5 SH3PXD2B BMPR2 KIF26B AUTS2 GPC6 SNTB1 CNKSR2 TNRC18 NPHP4 TMEM204 CAMSAP1 MAD1L1 MACROD2 SLC30A8 COLQ RGS7 LSM12 CDIP1 MCM5 DLG2 ITPR1 MYC PRKCA SEMA6B CTNNA1 ACAP1 HYOU1 DAPK2 DCSTAMP NXN DYNC2H1 TP53 URI1 ZBTB20 CAST CEP128 TRMT1 VTI1B EHMT1 FAM168A LINGO2 ADORA1 RABGAP1L ROBO2 ADARB2 IL1RAPL1 MACROD1 PRKN
Column: CJP2-7-425-s001.xlsx-Table_S2-Unnamed_37; CJP2-7-425-s001.xlsx-Table_S2-Unnamed_38

Paper: PMC8363928
